Paper: PMC6885824
Source: Rummagene, which extracts columns of genes from supplementary tables. Genes are given as human symbols even where the study used another organism, and not in the table's order.

Column: 7182865.f1.docx-0-Case1_before_vs_Case1_after
Caption: The top 10 upregulated and top 10 downregulated DE mRNAs, miRNAs, lncRNAs, and circRNAs with the comparison of Case1_before vs Case1_after, Control_before vs Control_after, and Case1_before vs Case2_before  Click here for additional data file
Genes (52): ACTRT3, ADAM29, ANOS1, ASMTL, BRSK2, C19orf33, C19orf73, CALN1, CCL8, CLDN10, CLMP, DACT3, DEFA1, DRD3, ECT2L, FAM170B, FBXW10B, FZD8, GALNT13, GASK1A, GRIN2D, IL3RA, KLHL30, KLK14, LNX1, LOC101927345, LOC102723728, MEIS3, NFATC4, NOSTRIN, OR2L5, PCOLCE2, PEG3, PPP1R36, PTPRD, REG4, RND1, SHANK1, SHROOM3, SLC25A6, SNX7, SOX30, STON1-GTF2A1L, SULT1A4, SUN3, TBC1D3H, THAP10, TM4SF1, TMC5, WDR72, XG, ZP1
